Paper: PMC12578788
Source: Rummagene, which extracts columns of genes from supplementary tables. Genes are given as human symbols even where the study used another organism, and not in the table's order.

Column: 41598_2025_22041_MOESM1_ESM.pdf-1-Gene_ID
Genes (11): MMP2 CD68 MMP9 HPRT1 CNN1 CCL2 MPO ACTA2 MYH11 GPX4 TBP
